Gene lists read by software from the paper's tables and supplementary files (Rummagene). Names were converted to human gene symbols, whatever the organism studied; row order is not kept.

Genes (9): ILK, CXCR4, VEGFA, NOS3, NR1H4, HGF, ISL1, HMOX1, BCL2
Column: 12015_2024_Article_10787.nxml-Table_1-Gene_of_interest

Genes (5): VEGFA, THBS4, FGF1, CCL2, BDNF
Column: 12015_2024_Article_10787.nxml-Table_2-Gene_of_interest

Paper: PMC11554727
